Gene lists read by software from the paper's tables and supplementary files (Rummagene). Names were converted to human gene symbols, whatever the organism studied; row order is not kept.

Genes (10): ALDH1L1, ALDOC, AQP4, ATP1B2, GFAP, GPC5, S100B, SLC1A2, SLC1A3, SOX9
Column: NRR-21-742.nxml-Additional_Table_3-Astrocytes

Genes (20): ATP1A1, CAMK1, CAMK2A, CBLN2, DCX, ELAVL4, KIAA1217, LDB2, MAP1B, NEUROD1, NEUROD2, NEUROD6, RTN1, SATB2, SCG5, SDK2, SLC17A6, SLC17A7, SNAP25, TAGLN3
Column: NRR-21-742.nxml-Additional_Table_3-Neurons

Genes (18): ADRB2, AIF1, APOE, C1QA, C3, CCL4, CD74, CSF1R, CTSL, CX3CR1, DOCK8, GPR183, LRMDA, P2RY12, PTPRC, SALL1, TMEM119, TREM2
Column: NRR-21-742.nxml-Additional_Table_3-Microglia

Genes (18): ASPA, CLDN11, GALC, GJB1, KLK6, MAG, MBP, MOBP, MOG, OLIG1, OLIG2, OMG, OPALIN, PLP1, SEC14L5, SOX8, ST18, ZDHHC9
Column: NRR-21-742.nxml-Additional_Table_3-Oligodendrocytes

Genes (9): C1QL1, CDO1, CSPG4, EPN2, GPR37L1, LHFPL3, PCDH15, PDGFRA, SOX10
Column: NRR-21-742.nxml-Additional_Table_3-Oligodendrocyte_precursor_cells

Genes (5): CD3D, CD3E, CD3G, CD4, CD8A
Column: NRR-21-742.nxml-Additional_Table_3-T_cells

Genes (6): CD79A, CD79B, MKI67, MS4A1, MZB1, NEIL1
Column: NRR-21-742.nxml-Additional_Table_3-B_cells

Genes (8): ADGRL4, CDH5, CLDN5, FABP4, PCDH17, PECAM1, RNASE1, VWF
Column: NRR-21-742.nxml-Additional_Table_3-Endothelial_cells

Genes (8): CD24, CDH1, EPCAM, ESR1, KRT18, KRT4, KRT8, PGR
Column: NRR-21-742.nxml-Additional_Table_3-Epithelial_cells

Genes (6): CD14, CD163, CD68, FCGR3A, MRC1, MS4A7
Column: NRR-21-742.nxml-Additional_Table_3-Macrophage_M_onocyte

Genes (6): KLRB1, KLRC1, KLRD1, NKG7, XCL1, XCL2
Column: NRR-21-742.nxml-Additional_Table_3-NK_cells

Genes (5): CCR1, CCR2, CSF3R, S100A8, S100A9
Column: NRR-21-742.nxml-Additional_Table_3-Neutrophils

Genes (6): CIRBP, CST3, DBN1, ROBO2, UQCC2, ZFY
Column: NRR-21-742_Suppl1.pdf-0-Gene_name

Genes (9): C2CD5, CCDC14, COPS8, CRYAB, ENO1, HMGN1, ITGA8, SOD1, ZNF622
Column: NRR-21-742_Suppl1.pdf-1-ATP11A

Genes (7): ACTG1, AP2S1, GNB2, HIGD2A, KIF2A, MAGI2, ZNF385D
Column: NRR-21-742_Suppl1.pdf-2-------

Genes (5): GTF3C6, IGFBP7, MT-ND3, PSMA7, TRAP1
Column: NRR-21-742_Suppl1.pdf-3-NF2

Genes (8): CLDN5, GFOD1, HERC5, MARCHF4, NAXE, SLC37A1, UCHL1, USP7
Column: NRR-21-742_Suppl1.pdf-4-------

Genes (8): EFL1, EPHB1, HMBOX1, KIAA1549, SEPTIN11, TAF7, TAX1BP1, TUBA1B
Column: NRR-21-742_Suppl1.pdf-5-PIN1

Genes (8): DAD1, DDAH2, FNIP1, KLHL24, NFYB, PDE10A, UBE2M, UNC13C
Column: NRR-21-742_Suppl1.pdf-6-ACTB

Genes (6): CHST1, HFM1, HNRNPM, ITPK1, PREX2, THSD7B
Column: NRR-21-742_Suppl1.pdf-7-SRGAP3

Genes (8): ADAM10, GLRX3, IFI44L, LEMD3, PLP1, RCN2, RFK, TPT1
Column: NRR-21-742_Suppl1.pdf-8-ACSL3

Genes (7): CCT2, DCLK2, HACD3, LARP4, LRP3, STUB1, TLE5
Column: NRR-21-742_Suppl1.pdf-9-AGAP1

Genes (8): HNRNPA2B1, MT3, ODR4, PPIL1, PRDX2, RAD50, SERINC1, TXN2
Column: NRR-21-742_Suppl1.pdf-10-RASA2

Genes (9): CCT7, COX5A, DDAH1, ISG15, MAP7D1, RGS17, SESN3, TUBA1A, USP18
Column: NRR-21-742_Suppl1.pdf-11-GPR137C

Genes (7): DPYD, DYNC2H1, GRIA1, MLLT3, PRPF39, PSAP, RAN
Column: NRR-21-742_Suppl1.pdf-12-------

Genes (8): BRWD1, CCDC124, ECI2, PARK7, POU3F2, PPP1R12B, RBM27, TST
Column: NRR-21-742_Suppl1.pdf-13-------

Genes (8): CHP1, CTTNBP2, DOCK1, IRF9, NETO2, NKIRAS1, PSPC1, RTRAF
Column: NRR-21-742_Suppl1.pdf-14-CACNB4

Genes (8): C1QB, CA10, DCPS, GABRA2, MED27, NBN, SH3BGRL3, SREBF2
Column: NRR-21-742_Suppl1.pdf-15-RALY

Genes (6): ADAM22, CRMP1, HK1, ILK, MFSD8, MT-CO3
Column: NRR-21-742_Suppl1.pdf-16-TPI1

Genes (8): ATP8A1, EDC3, FANCM, HECTD2, ISCU, KIDINS220, MRPL55, UQCRC1
Column: NRR-21-742_Suppl1.pdf-17-RPS9

Genes (9): FOCAD, GSE1, HS2ST1, ILF2, KSR2, PPM1G, SLC4A10, SNTG1, ZFPM2
Column: NRR-21-742_Suppl1.pdf-18-------

Genes (7): ALDOA, BRMS1L, CCT4, CDK2AP1, PIGN, PLCB4, SLC25A23
Column: NRR-21-742_Suppl1.pdf-19-KRAS

Genes (6): APOE, H1-3, HINT1, HNRNPU, SORL1, STXBP5L
Column: NRR-21-742_Suppl1.pdf-20-GRIA4

Genes (9): EEF1D, LDOC1, PRDX1, RAI14, SIVA1, SPATS2L, SSBP4, TENM1, TMEM141
Column: NRR-21-742_Suppl1.pdf-21-RNF24

Genes (7): GPATCH2, NRP2, PCSK1N, PRKACB, SRSF5, STMN2, UNC80
Column: NRR-21-742_Suppl1.pdf-22-CIAPIN1

Genes (8): ARHGAP39, PHF21B, PPFIA1, SDHAF2, SORBS2, TMSB10, TNIK, ZFYVE26
Column: NRR-21-742_Suppl1.pdf-23-CCNY

Genes (5): APOA1, RAB11FIP2, RAPGEF1, ST13, TOX3
Column: NRR-21-742_Suppl1.pdf-24-NDUFB10

Genes (8): ASPSCR1, EGFR, MDK, MIF, PHF20L1, RB1, SEPTIN2, ZNF280D
Column: NRR-21-742_Suppl1.pdf-25-TRIR

Genes (8): DHPS, ELOB, KCTD4, MAP2K1, MAPK10, RAPGEF6, SPARCL1, TSPAN31
Column: NRR-21-742_Suppl1.pdf-26-GMDS

Genes (8): ARRDC3, DCTN3, MEIS2, SCN3A, TAFA5, TNRC6B, VPS28, ZCRB1
Column: NRR-21-742_Suppl1.pdf-27-PRKCA

Genes (9): ATP5F1C, EML1, GMPR2, GOLM1, HOMER3, MAMDC4, MANBA, MRPL57, TALDO1
Column: NRR-21-742_Suppl1.pdf-28-DYNLT1

Genes (7): CLASP2, GTF3C1, KLHL15, ODC1, PNISR, TUBB3, VEGFB
Column: NRR-21-742_Suppl1.pdf-29-COA5

Genes (7): APBA1, BAG3, COX17, DLX1, IFIH1, MICU3, NFIA
Column: NRR-21-742_Suppl1.pdf-31-PRMT1

Genes (7): ARHGEF12, ASCC1, CRB1, NIPA1, OXR1, PLEKHA5, TRIM28
Column: NRR-21-742_Suppl1.pdf-32-MX1

Genes (8): AP2M1, EIF1AY, H2BC5, L2HGDH, NRF1, PRXL2B, PSENEN, TCF20
Column: NRR-21-742_Suppl1.pdf-33-IFI44

Genes (8): ADCY10, CYC1, KPNB1, LZIC, NDUFV1, RCAN3, TMEM160, WWC1
Column: NRR-21-742_Suppl1.pdf-34-RALGPS1

Genes (8): ADGRV1, AMZ2, BCR, DHTKD1, HSPA8, NOP56, STAT1, TAPBP
Column: NRR-21-742_Suppl1.pdf-35-PDIA6

Genes (7): C1orf35, CPEB4, CYCS, GNAI2, MKX, SLC39A11, TRPC1
Column: NRR-21-742_Suppl1.pdf-36-RSPO3

Genes (7): ANKRD17, HERC6, LYRM4, MRPS27, PSMC4, TCP1, ZC3HAV1
Column: NRR-21-742_Suppl1.pdf-37-USP4

Genes (8): EIF2AK2, FBLN1, NAP1L4, PGAP1, RGS6, RUNDC3B, SCN1A, WDR19
Column: NRR-21-742_Suppl1.pdf-38-UBE4B

Genes (7): ACVR1, CWC27, EEF1A2, EIF3J, FGFR1, GABRA4, USP22
Column: NRR-21-742_Suppl1.pdf-39-STAT2

Genes (6): ADAMTS19, PPM1K, PSMA4, RNPC3, URI1, YWHAQ
Column: NRR-21-742_Suppl1.pdf-40-MBTD1

Genes (8): GLDC, KMT2E, NELFE, PMEPA1, RAP2A, TUBB2A, UBQLN1, WDFY2
Column: NRR-21-742_Suppl1.pdf-41-------

Genes (7): CDK4, DNAJA1, EVI5, FBXO30, G2E3, PSMD13, VAC14
Column: NRR-21-742_Suppl1.pdf-42-------

Genes (6): ACTR3, ARHGEF26, CHCHD10, NCOR1, NICOL1, RPS27L
Column: NRR-21-742_Suppl1.pdf-44-MDH1

Genes (8): CDC42BPB, GIPC1, KDM6A, NSMCE1, PDS5B, SYN2, TMEM50A, TOX
Column: NRR-21-742_Suppl1.pdf-45-POLR2E

Genes (9): CDH4, CETN3, DMD, EFR3B, FCHO2, PKP4, RPL7L1, SP110, SUSD1
Column: NRR-21-742_Suppl1.pdf-46-TUBB4B

Genes (8): ASAP1, CCT3, CTSD, CYTH2, DCC, PDE1A, TM2D2, ZNF300
Column: NRR-21-742_Suppl1.pdf-47-SEMA3C

Genes (8): BEND6, DAB1, GPX4, LAMTOR1, MRPS6, NRDC, RCOR1, TOMM7
Column: NRR-21-742_Suppl1.pdf-48-FARS2

Genes (8): AIG1, BRINP3, EEF2, EIF3D, ITGB1, LPGAT1, RRN3, SMAD2
Column: NRR-21-742_Suppl1.pdf-49-CKB

Genes (9): BCL2, CACUL1, GABBR2, IGF1R, KCNH7, MRPS25, SGIP1, SNX3, TMEM260
Column: NRR-21-742_Suppl1.pdf-50-------

Genes (7): CCT5, CDH12, KCTD9, PAPSS1, PPP1R12A, SORT1, VAPB
Column: NRR-21-742_Suppl1.pdf-51-HSP90AB1

Genes (8): AHSA1, CHST11, DPY19L3, FAM222B, KLHL32, MRPS26, SACM1L, SS18L2
Column: NRR-21-742_Suppl1.pdf-52-HYPK

Genes (8): AGO2, BTBD7, C18orf54, DRG1, KCNQ5, NDUFAF3, PDCL, ZNHIT6
Column: NRR-21-742_Suppl1.pdf-53-TOLLIP

Genes (8): GGA2, HIPK3, MAP3K13, PDZRN3, PUF60, RC3H2, RNF19A, XPO1
Column: NRR-21-742_Suppl1.pdf-54-FOXP1

Genes (7): ADD1, BAALC, CDKN2C, KLF2, PPP6R2, TRIO, ZNF618
Column: NRR-21-742_Suppl1.pdf-55-SHF

Genes (8): CDH10, CDK13, HAPLN1, IPO7, PRELID3A, SNX7, TENM2, WDR26
Column: NRR-21-742_Suppl1.pdf-56-TMCC3

Genes (7): COG2, CTNND2, MAST4, MRPL51, PIK3C2A, STMN3, TPR
Column: NRR-21-742_Suppl1.pdf-57-GRAMD1C

Genes (7): ARHGAP26, ARHGAP32, BCAP31, IFIT3, MAP3K20, MBNL2, NDUFS8
Column: NRR-21-742_Suppl1.pdf-58-AZIN1

Genes (8): ATXN10, BACC1, FTO, IGFBPL1, MLF2, PDIA3, PLEKHA3, PTPDC1
Column: NRR-21-742_Suppl1.pdf-59-SSBP3

Genes (7): CCDC66, EHMT1, NOVA1, PDPK1, PHTF2, PTPRA, RGL1
Column: NRR-21-742_Suppl1.pdf-60-UQCC3

Genes (6): HSPB1, MTUS1, PARL, RASSF1, SPATA7, TRPC5
Column: NRR-21-742_Suppl1.pdf-61-BBS7

Genes (9): ANXA5, DUOX1, FKBP4, G3BP1, HDAC9, HNRNPD, SVOP, UQCRQ, ZNF638
Column: NRR-21-742_Suppl1.pdf-62-UBE2B

Genes (9): EIF4E, IFNAR1, KIF5B, KPNA3, LINGO1, PLXNA2, SRP14, TSPAN5, VAMP2
Column: NRR-21-742_Suppl1.pdf-63-HELZ

Genes (8): AFG2A, CAMK1D, CDKN1B, MDGA1, PARD3, PGM2L1, SRRM2, XYLT1
Column: NRR-21-742_Suppl1.pdf-64-HELB

Genes (9): CCND2, H1-0, HNRNPDL, LEPROT, PPHLN1, PRPF31, RAD51B, RPS21, ZNF428
Column: NRR-21-742_Suppl1.pdf-65-SCARB1

Genes (6): BICDL1, HS6ST3, PUM1, SH3KBP1, SLC10A1, SPAG7
Column: NRR-21-742_Suppl1.pdf-66-CARF

Genes (8): CAMSAP1, GPBP1L1, NSMCE2, SFXN4, SLIT1, TMED4, VPS50, XRN2
Column: NRR-21-742_Suppl1.pdf-67-GRK3

Genes (8): AKAP3, CABCOCO1, PLPP1, RAP1B, SCAND1, STIP1, TP53BP1, USP46
Column: NRR-21-742_Suppl1.pdf-68-ST3GAL3

Genes (7): ATP5MC1, ATP6V0E2, COL11A1, NHSL1, RAD23A, TASP1, UBE2S
Column: NRR-21-742_Suppl1.pdf-69-FGFR2

Genes (8): BRD4, CACNB2, CFL1, EVL, KIAA1328, NDUFS2, TCF12, TTC7B
Column: NRR-21-742_Suppl1.pdf-70-TCEANC2

Genes (7): ASXL3, CLDND1, ELOVL7, MARCHF1, PRKAR2A, RALGAPA1, SOX6
Column: NRR-21-742_Suppl1.pdf-71-CENPC

Genes (8): BACH2, BEST1, COX7A2, DGKD, GOLGA1, MFN1, MYL12A, NDUFB2
Column: NRR-21-742_Suppl1.pdf-72-CD81

Genes (8): ADAM9, CEP350, CYYR1, FRMD5, PKIA, PPFIA2, SRPRB, YWHAE
Column: NRR-21-742_Suppl1.pdf-73-MDM4

Genes (6): INPP4B, MICAL3, MT-CYB, NT5C2, PSMA3, UBR5
Column: NRR-21-742_Suppl1.pdf-74-NCK2

Genes (8): BBS9, C6orf89, QTMAN, SLAIN2, SMAP2, TAOK1, UBASH3B, YKT6
Column: NRR-21-742_Suppl1.pdf-75-DNAJC6

Genes (8): FAM177A1, FUS, GLCE, OPCML, PRDX5, SMPD3, THUMPD3, XRN1
Column: NRR-21-742_Suppl1.pdf-76-CFAP69

Genes (8): AFF3, ARX, BTG2, DEPTOR, NCAM2, PARD3B, SRGN, TIAM2
Column: NRR-21-742_Suppl1.pdf-77-H3-3A

Genes (8): CNTN5, DNAJB14, HSPA4, NQO2, PPP4R2, SCN9A, SLC25A33, ZNF37A
Column: NRR-21-742_Suppl1.pdf-78-FUT8

Genes (7): AGBL2, CCDC91, IARS1, KCNJ3, PPARA, RPL3, SOS1
Column: NRR-21-742_Suppl1.pdf-79-EIF3A

Genes (9): CLK1, DENND5B, EMX2, MRPL41, NDUFB4, OAZ1, RPL6, SSPN, ZC3H12C
Column: NRR-21-742_Suppl1.pdf-80-NCSTN

Genes (8): APBA2, CEP290, DLG2, MAP1B, MEF2A, RSL24D1, SMAP1, ZYG11B
Column: NRR-21-742_Suppl1.pdf-81-VPS29

Genes (7): BRINP2, CNR1, CPEB3, DENND1A, PKM, RFC1, UQCR11
Column: NRR-21-742_Suppl1.pdf-82-CELF4

Genes (8): CD47, HABP4, ISCA1, NFIB, PDAP1, PPM1E, PRPF3, STK39
Column: NRR-21-742_Suppl1.pdf-83-UQCR10

Genes (8): GLCCI1, HSD11B1, PPP2R1A, RNF19B, SMIM26, SMO, SMURF1, TTC14
Column: NRR-21-742_Suppl1.pdf-84-MSH6

Genes (7): CAPZB, EIF5B, OSCP1, PAN3, RPL35, TMTC1, ZNRF3
Column: NRR-21-742_Suppl1.pdf-85-PDCD6IP

Genes (7): DPP10, HOOK3, NSD3, PGBD5, SLC25A6, SLC39A10, TOP6BL
Column: NRR-21-742_Suppl1.pdf-86-ETF1

Genes (6): AFDN, DAP3, FARP1, IRAK1BP1, RANBP1, SEPTIN7
Column: NRR-21-742_Suppl1.pdf-87-ASTN1

Genes (8): AFTPH, AIP, AP2A1, COG5, MYO1B, PRKRA, RBM12B, SVIL
Column: NRR-21-742_Suppl1.pdf-88-FSTL5

Genes (8): CDH11, DGKI, EDRF1, KCNIP4, LYST, MBNL1, SUCLG1, UBB
Column: NRR-21-742_Suppl1.pdf-89-GPATCH8

Genes (9): AURKAIP1, EIF3G, FAF1, HBP1, KDM7A, MAML1, OTUD6B, TUBB, VPS72
Column: NRR-21-742_Suppl1.pdf-90-------

Genes (7): ARHGDIA, ATP2B1, CDK8, CNOT6L, DHX35, ELOVL5, SNAP91
Column: NRR-21-742_Suppl1.pdf-91-VIRMA

Genes (7): ATP10D, ATP2B2, CHKA, GNG12, IGSF8, NKAIN1, SLIT2
Column: NRR-21-742_Suppl1.pdf-92-ABHD18

Genes (9): DCTN2, DHX40, DMXL1, GABRB1, MEGF10, NRXN3, PIGB, RICTOR, SCRN1
Column: NRR-21-742_Suppl1.pdf-93-TLN2

Genes (7): CAP1, CCDC61, COX7C, LNPK, MDGA2, POLR2B, SAT1
Column: NRR-21-742_Suppl1.pdf-94-GSK3B

Genes (7): ANP32B, HSBP1, KLHL7, NEDD4, PNPT1, ROCK2, SYPL1
Column: NRR-21-742_Suppl1.pdf-95-KIF3A

Genes (8): ADAMTSL1, API5, CHM, HDAC2, LRRC7, NVL, PTBP3, RTN1
Column: NRR-21-742_Suppl1.pdf-96-CCDC174

Genes (7): ACYP2, CD24, IMPDH2, LDLRAD3, MARK1, RAB28, ZSWIM6
Column: NRR-21-742_Suppl1.pdf-97-LRRC49

Genes (8): CALR, NUCKS1, PDE4D, SEMA6D, SRGAP1, TMEM130, TRIM23, TTF1
Column: NRR-21-742_Suppl1.pdf-98-RPRD1A

Genes (9): B2M, B3GALT2, IL1RAPL1, INTS6L, MAP2K6, PRKCE, RHOQ, SREK1IP1, VPS9D1
Column: NRR-21-742_Suppl1.pdf-99-EIF4A1

Genes (8): ATP5MK, CFLAR, DYM, MT-ATP6, MT-CO1, PDCD4, RAB11A, REEP1
Column: NRR-21-742_Suppl1.pdf-100-PTGR3

Genes (7): DENND1B, EPG5, GOLGA7, KCNJ6, LRP8, MGAT1, MT-ND1
Column: NRR-21-742_Suppl1.pdf-101-ERCC6L2

Genes (7): ASPN, DDHD2, FLOT1, HSPA5, RHOA, STMN1, TRIM2
Column: NRR-21-742_Suppl1.pdf-102-DHX9

Genes (8): DTNA, MT-ND5, POMP, RNF144B, RPS6KA5, SDHB, SFXN5, ZNF518A
Column: NRR-21-742_Suppl1.pdf-103-SLC22A15

Genes (8): BAZ1A, CBFB, MSRA, NXPH1, SMYD3, SPRED2, SQSTM1, SWT1
Column: NRR-21-742_Suppl1.pdf-104-POLR2G

Genes (8): AFF2, CNOT6, FHIT, LCA5, MEF2C, PSME4, SCN2A, TUFT1
Column: NRR-21-742_Suppl1.pdf-105-SV2A

Genes (7): KCND2, LGI1, MATN2, SNRPD2, SRSF9, TPRG1L, ZDHHC3
Column: NRR-21-742_Suppl1.pdf-106-PITPNB

Genes (9): ANAPC1, DLG1, ERC2, FCF1, IMMP2L, PACRG, PFDN2, WDR45, ZCCHC17
Column: NRR-21-742_Suppl1.pdf-107-ORC3

Genes (6): EEF1B2, KBTBD3, PARP1, PIGK, PRKAA2, RFX3
Column: NRR-21-742_Suppl1.pdf-108-------

Genes (9): CALM1, CYTH1, FBL, IFIT1, MAML3, MAP6, PPP2R2A, RAD18, RNF169
Column: NRR-21-742_Suppl1.pdf-109-------

Genes (5): CTBP2, DBT, DMXL2, FGF12, GNA12
Column: NRR-21-742_Suppl1.pdf-110-PSMD14

Genes (7): CPD, ELAVL3, GOLM2, KLHL13, MRPS5, PIP4P2, USP15
Column: NRR-21-742_Suppl1.pdf-111-YWHAB

Genes (6): ANKHD1, LAMP2, LMAN2, NPDC1, NRXN1, RFTN1
Column: NRR-21-742_Suppl1.pdf-112-HECW1

Genes (7): DLGAP1, ELMO1, NEK1, NME7, OLA1, PPP1R14B, RPA2
Column: NRR-21-742_Suppl1.pdf-113-CHD2

Genes (8): ATG7, CEP126, DYNLL1, GPX1, MBD5, PSME1, RALYL, SLC24A3
Column: NRR-21-742_Suppl1.pdf-114-FABP7

Genes (5): CALCR, CALCRL, DAG1, ENTPD1, PMP2
Column: NRR-21-742_Suppl2.pdf-1-CALCR_RA

Genes (5): AGRN, ANGPT1, ANGPT2, ANGPTL1, ANGPTL2
Column: NRR-21-742_Suppl2.pdf-2-Unnamed_2

Genes (6): ABCA1, CDH11, CDH5, SDC2, SDC3, SDC4
Column: NRR-21-742_Suppl2.pdf-3-TLR4

Genes (5): CADM4, CCR1, EPB41L1, JAG1, NECTIN3
Column: NRR-21-742_Suppl2.pdf-87-CADM4; NRR-21-742_Suppl3.pdf-18-CADM4

Genes (6): ACKR3, CADM1, CSF1R, CXCR2, CXCR4, PPARA
Column: NRR-21-742_Suppl2.pdf-160-CADM1

Genes (7): ADORA2A, EPHA3, EPHA4, EPHA5, EPHA7, EPHB1, EPHB2
Column: NRR-21-742_Suppl2.pdf-169-EPHA3

Genes (6): ADORA2A, ADORA2B, ESAM, F11R, FGFR1, TMIGD3
Column: NRR-21-742_Suppl2.pdf-171-Unnamed_2

Genes (7): CD8A, EGFR, ERBB4, F2RL2, PARD3, PLEKHM1, SORT1
Column: NRR-21-742_Suppl2.pdf-661-SORT1

Genes (5): CSF1R, IGF2R, IL1R2, NOTCH1, NOTCH2
Column: NRR-21-742_Suppl2.pdf-664-IGF1R

Genes (6): ADGRE5, CD44, HAVCR2, P4HB, PTPRC, SV2A
Column: NRR-21-742_Suppl2.pdf-738-DAG1

Genes (5): ADM, ADORA3, ANGPT1, ANGPTL2, APOA1
Column: NRR-21-742_Suppl3.pdf-7-Unnamed_0

Genes (5): ABCA1, CALCRL, ENTPD1, TEK, TLR4
Column: NRR-21-742_Suppl3.pdf-7-Unnamed_1

Genes (7): EDNRA, EPHA3, EPHA4, EPHA5, NOTCH2, NOTCH3, PPARA
Column: NRR-21-742_Suppl3.pdf-40-Unnamed_2; NRR-21-742_Suppl3.pdf-40-Unnamed_6

Paper: PMC12220692
